Source: Rummagene, which extracts columns of genes from supplementary tables. Genes are given as human symbols even where the study used another organism, and not in the table's order.

Genes (12): AFP, CFTR, HES1, HMBS, HNF1B, HNF4A, JAG1, KRT19, KRT7, SOX9, SSTR2, TBX3
Column: NIHMS63736-supplement-TableS1.xlsx-Raw_CT_Values-Gene
Caption: to differentiate toward both the hepatic (Supplementary Figure 2a-2c) and biliary lineages (Figure 1c-1d, **Supplementary table 1**)

Paper: PMC4768345
